Paper: PMC7450580
Gene lists read by software from the paper's tables and supplementary files (Rummagene). Names were converted to human gene symbols, whatever the organism studied; row order is not kept.

Column: 12864_2020_7000_MOESM1_ESM.xlsx-Table_S1-Unnamed_11
Caption: analyzed and compared the expression levels of circRNAs between different groups. Eventually, we identified **1**  Additional file 1: Table S1. The list of differentially expressed (DE) circRNAs across various groups. Table S2. The list of differentially expressed (DE) miRNAs across various groups. Table S3. The primers used for qRT-PCR in the present study
Genes (23): ABCB1, ACTB, ARMH1, BCKDHB, CDKN2A, CLEC19A, FHL5, GAPVD1, HSPG2, LCLAT1, MAPK1, MICAL2, MID2, NAALADL2, PEAK1, PICALM, PIK3C2A, PKNOX1, PLPP1, RECQL5, SLC22A16, TNS1, TUBGCP2

Column: 12864_2020_7000_MOESM1_ESM.xlsx-Table_S3-Table_S2_Primer_sequences_for_PCR_and_qRT-PCR
Genes (26): ACOT13, ACSBG2, ACSL1, APOA5, CDK6, COL12A1, CPT1A, ELOVL5, FADS2, FASN, FNDC3B, FOXO3, GAPDH, IGF2BP1, INSIG1, JCAD, LAMA2, MYH9, NOTCH1, PDGFRA, PLIN2, PPARG, PTEN, RUNX1T1, THBS1, THBS2
